Gene lists read by software from the paper's tables and supplementary files (Rummagene). Names were converted to human gene symbols, whatever the organism studied; row order is not kept.

Genes (5): DKK1, MB, MITF, SPARC, WHRN
Column: ece30002-1853-SD1.xls-Feuil1-Unnamed_3
Caption: 0.282, respectively. Details about diversity parameters for each population can be found in Supplementary **Table S1**

Paper: PMC3433990
